Paper: PMC12128992
Gene lists read by software from the paper's tables and supplementary files (Rummagene). Names were converted to human gene symbols, whatever the organism studied; row order is not kept.

Column: jciinsight-10-183076-s268.xlsx-Figure_4A-Unnamed_0
Genes (9): CX3CR1, LAG3, KLRG1, KLRC2, TIGIT, CTLA4, ZBTB16, CD8A, CRTAM
